Gene lists read by software from the paper's tables and supplementary files (Rummagene). Names were converted to human gene symbols, whatever the organism studied; row order is not kept.

Genes (239): AARS1, AARS2, ABCA3, ABCC12, ACSM5, ADAMTSL5, ADGB, ADGRB3, AHCYL2, AIG1, ALAS2, ALS2CL, ANAPC2, ANKRD33B, ANKRD36, APLP1, ARHGEF7, ARMH3, ASB4, ASPM, ASXL2, ATG9B, ATXN10, BAHD1, BLNK, BRINP2, BRINP3, BTAF1, C1QL3, CADPS2, CALY, CBR3, CBY2, CC2D2A, CCDC166, CCDC89, CDHR5, CDK18, CDK5, CEACAM6, CECR2, CELSR3, CENATAC, CERS3, CFAP47, CFAP77, CHD4, CLK3, CNGB1, CNOT12, COL1A1, COL20A1, COL3A1, COL5A3, CPAMD8, CRYBG2, CTNND2, DCHS2, DCLK1, DDX60L, DHX58, DISP3, DNAH7, DOCK1, DPF1, DRC1, DYNC1I1, E2F7, EBF1, EBF3, ECE1, EFCAB5, EFR3A, EGFLAM, ELOVL5, EML2, ENPP4, EPS8, EVC2, EVPL, FABP6, FGD5, FHOD3, FREM2, FRY, GAL3ST3, GALNT7, GCNA, GJA8, GLIS3, GTF2F2, HFM1, HHATL, HIVEP2, HLA-B, HMGCLL1, HOXD3, HSDL2, IGF2, INPPL1, IRX4, ITIH1, KANSL1L, KHDRBS2, KIAA1549L, KIF1A, KRTAP4-11, KRTAP4-2, KRTAP5-1, KRTAP5-11, KRTAP5-4, KRTAP9-4, LEPR, LOXHD1, LRIG3, LTBP2, MADCAM1, MAP4K3, MAPK11, MARVELD3, MED12, MEGF6, MGA, MPL, MRC2, MTG2, MUC12, MUC6, MYO5B, MYO5C, MYO6, MYO7B, NAB2, NBEAL2, NOP56, NRAS, NRXN1, NSMF, NUTM2F, OBSCN, OR2L2, OR5D16, ORMDL3, PCOLCE, PDCD7, PEBP4, PEG3, PGR, PHF2, PKHD1L1, PLEKHG4B, PLOD3, PLXNB3, PODN, POLR2C, PPFIA2, PPP1R13B, PPP1R3B, PRDM9, PROM2, PRR36, PRRC1, PRSS55, PRSS56, PSG7, PTPRCAP, PTPRD, PTPRT, RAB3GAP2, RANBP10, RASA3, RASEF, RASL10B, RGSL1, RIMS1, RSPH1, RYR2, SAP130, SBK2, SCGB2B2, SEC14L5, SEMA6A, SHANK1, SHROOM3, SI, SIM1, SIN3B, SLC26A3, SLC35G5, SLC6A14, SNTA1, SNX15, SNX6, SORCS2, SPAG17, SPEG, SPRED1, SPTY2D1, SRCIN1, SSX7, ST8SIA1, SUCO, SULT6B1, SURF2, SUSD2, SUZ12, SVOPL, TADA2B, TAPBP, TBX15, TEKT1, TET2, TEX15, THSD7B, TMPO, TNFRSF8, TNRC6A, TRIM4, TRIP12, TRPM5, TTN, TYRP1, UBR1, UNC5A, UPK2, URB1, USH1C, VAV2, WDR36, XAF1, XRCC1, YAF2, ZFYVE19, ZIC5, ZMYND15, ZNF208, ZNF595, ZNF780A, ZRSR2
Column: 41375_2021_1228_MOESM2_ESM.xlsx-All_Variants-Unnamed_4
Caption: In total **2**  Supplemental Table 2

Paper: PMC8550946
